Paper: PMC12709986
Gene lists read by software from the paper's tables and supplementary files (Rummagene). Names were converted to human gene symbols, whatever the organism studied; row order is not kept.

Column: mmc1.docx-0-NAME
Genes (15): ATP6AP1, ATP6V0A1, NEU1, ATP6V1D, ATP6V0D1, TPP1, CTSD, CTSK, ATP6V1B2, ATP6V1A, NPC2, ATP6V0A2, SLC66A1, CTSB, ATP6V0D2
